Gene lists read by software from the paper's tables and supplementary files (Rummagene). Names were converted to human gene symbols, whatever the organism studied; row order is not kept.

Genes (56): A2M, ALDH1L1, AQP4, ARG1, BCL11A, BCL2A1, BMPR1B, CBS, CCL2, CCL3, CCL4, CD14, CD86, CHRDL1, CNTN4, CSF1R, CSPG4, CYBRD1, FA2H, FLT1, GFAP, GJB1, GLI3, GLIS3, GLRA2, GPR183, GRIA3, ITGAM, ITGB4, LAPTM5, LGI3, LRRTM3, MAG, MBP, MEGF11, MOBP, MOG, NWD1, NXPH1, PDGFRA, PLP1, SLC10A4, SLC14A1, SLC1A3, SLC30A10, SLC4A4, SLITRK1, SNAP25, SST, STMN2, SYN1, TM4SF1, TMEM130, TUBB3, UGT8, ZFYVE28
Column: srep41008-s5.xls-Sheet1-Marker
Caption: Supplementary Table S4

Paper: PMC5247719
